Paper: PMC5454887
Source: Rummagene, which extracts columns of genes from supplementary tables. Genes are given as human symbols even where the study used another organism, and not in the table's order.

Column: ijms-18-00974.nxml--Locus_or_Genes
Caption: TE-associated genes that are affected by chromosomal aberrations in human cancers are listed in **Table 3**  TE-mediated chromosomal structure defects in human cancersBCR-ABLBRCA1BRCA2CADCDH1EWSR1-ETVMAD1L1MLL1MYBVHLWT1
Genes (17): MYC, ENTPD1, APC, PMS1, HRAS, CLDN14, CYP19A1, TRPC6, CNTNAP4, RB1, MKKS, HSD17B1, BRCA1, FUT5, CHEK2, MLH1, BRCA2

Column: ijms-18-00974.nxml--Locus_of_Genes
Genes (10): ABL1, CAD, BRCA2, WT1, KMT2A, BRCA1, CDH1, MYB, MAD1L1, VHL
